Source: Rummagene, which extracts columns of genes from supplementary tables. Genes are given as human symbols even where the study used another organism, and not in the table's order.

Genes (7): NTM PLAAT4 IQGAP1 DIP2C DPYSL4 COL1A2 USP30
Column: Table_1.xlsx-Supplementary_Table_S1-Unnamed_3
Caption: + (0.0056 × cg19330334 methylation status). The annotations for these CpGs are shown in **Supplementary Table S1**  Click here for additional data file

Paper: PMC7838682
